Paper: PMC10663468
Source: Rummagene, which extracts columns of genes from supplementary tables. Genes are given as human symbols even where the study used another organism, and not in the table's order.

Column: 41467_2023_43373_MOESM5_ESM.xlsx-S2_deepseq-Data_S2_Deep_sequencing_result_of_585_PT_and_585_PDX
Caption: 100% validation rate on 60 mutations that were captured in the assay (Supplementary Data **2**)  Supplementary Dataset 2
Genes (56): PCDHGA12, LEF1, C8orf58, CBX2, MTHFD1L, ACAD10, CCL27, GABRA6, DPP8, KALRN, TPTE, RPSA, KIAA1755, TNXB, PDCL, NOTO, ZNF431, RGS22, UBR3, PCDHGA2, KRT7, CCN5, TSC22D4, FLG2, B3GALT5, EFR3B, BCL7A, EOMES, VAV2, FAM163B, PRR23B, GPR75, TCP11, HS3ST2, SRRM2, EDC3, MIPOL1, ZNF311, NIBAN1, OR2B11, GARIN5B, EDIL3, ARHGAP21, SLC35F4, KCNJ3, JAML, PRSS58, CFAP65, ZNFX1, ALS2, MUC12, HBD, NFE2L2, STAT4, RYR2, FAM186A

Column: 41467_2023_43373_MOESM6_ESM.xlsx-S3_mut_rates-Unnamed_1
Caption: known driver genes from our dataset were generally consistent with the literature (Supplementary Data **3**)  Supplementary Dataset 3
Genes (17): DROSHA, LEF1, SIX2, WT1, RB1, NONO, SIX1, SYNE2, DDX3X, ATRX, TP53, DGCR8, KIT, ARID1A, KRAS, NFE2L2, CTNNB1

Column: 41467_2023_43373_MOESM8_ESM.xlsx-S5_Cancer_genes-Data_S5_Cancer_genes_used_in_PT_PDX_comparisons_The_gene_list_was_downloaded_from_COSMIC_Cancer_Gene_Census
Caption: Next, we examined mutational similarities between PTs and PDXs using 2**5**  Supplementary Dataset 5
Genes (564): ROBO2, BCL10, RECQL4, CSF1R, PIK3CB, CARS1, IKZF1, H3-3B, RFWD3, U2AF1, DDB2, LMO2, CDH17, EPAS1, FEV, FHIT, FGFR4, HIF1A, LEPROTL1, IL7R, CREB3L1, H3C2, PDGFRB, ARHGAP35, ARHGEF10, USP6, MAX, EP300, CLTC, NTRK1, RUNX1T1, CHD4, AKT1, CEBPA, MET, HLF, CDKN1A, PDGFB, SMC1A, HRAS, DROSHA, TET1, PHF6, FLT3, MGMT, XPA, WNK2, AXIN2, TFE3, HIP1, POLQ, APOBEC3B, CCND1, TLX3, BARD1, USP8, HOXD13, SETD2, SND1, ID3, BCL9L, GPC5, RAF1, RSPO3, SYK, ZNRF3, AMER1, RPL10, SALL4, IGF2BP2, SMARCE1, TAF15, ETV5, KDR, AR, GNAQ, PHOX2B, PRDM16, MRTFA, FANCG, PAX3, GNAS, FAT1, BCL6, KAT7, NCOA4, PTPRD, SETBP1, PBRM1, SDHA, SF3B1, RANBP2, POU2AF1, CLTCL1, GLI1, EXT1, PRF1, MYOD1, TBL1XR1, TRAF7, MSH2, PIK3R1, MUC4, CARD11, DDX3X, BLM, FBXW7, NDRG1, DDX6, KDM5C, EPS15, CD79A, CDH1, ARID2, SPEN, BRD4, RET, EGFR, CREB1, CDKN2A, ERCC3, FANCD2, ALK, NFE2L2, CCR7, PTCH1, PABPC1, BRIP1, MAP2K4, MLH1, NPM1, NF1, QKI, CUL3, ABL1, ARAF, ATP1A1, PTPRT, PBX1, DGCR8, ERCC4, SKI, IDH2, NUTM1, RPL5, FOXA1, BAP1, FGFR3, PPP6C, AFDN, MECOM, TRIM33, DDR2, MAP2K1, MAP3K13, MAML2, RAP1GDS1, BRCA1, SMAD2, PRDM1, MSI2, STIL, SSX1, STAT6, MAFB, TAL1, TSC1, AKT2, PRDM2, MTCP1, FOXP1, TRRAP, EZH2, TSC2, SH3GL1, WWTR1, ARNT, HMGA1, XPC, FUBP1, CREBBP, TMEM127, MAP3K1, JAK2, CTNNB1, NKX2-1, HOXA11, CDK6, TET2, PSIP1, BCL9, HOXC13, ETV6, TCF3, SOCS1, BUB1B, TPM3, SDHAF2, ACKR3, SIRPA, IDH1, NTHL1, HOXC11, DDIT3, CCND3, STAG1, MED12, ERBB3, LRP1B, SPOP, SUZ12, P2RY8, TCF7L2, CSMD3, SRSF3, FOXR1, CNBP, ASXL1, RB1, MLLT10, SUFU, SFRP4, EED, ZRSR2, ERBB4, CNOT3, FANCA, TNFRSF14, FCRL4, RAD51B, WIF1, CD274, CACNA1D, TERT, ERBB2, TGFBR2, CDK4, AFF4, EXT2, PIK3CA, NR4A3, DDX5, RAC1, MLF1, NFKBIE, NFKB2, FUS, BAX, BRD3, CPEB3, LYL1, EBF1, PRKACA, POLE, AKT3, EWSR1, PIM1, NRG1, ZFHX3, HOXD11, PLCG1, KAT6A, FGFR1, APC, USP44, CTCF, MDM4, CHD2, ERCC2, GNA11, FSTL3, POT1, TP53, ATR, DAXX, CD79B, WRN, PPARG, ATF1, CYSLTR2, ERCC5, CBFA2T3, CHST11, FES, MUC16, TRIM24, CRTC1, SLC34A2, SMAD3, VHL, LEF1, CXCR4, BTG2, HNF1A, LZTR1, PATZ1, CRLF2, ATRX, CTNNA2, LATS1, SMARCD1, GATA3, ARID1A, PER1, PDCD1LG2, CBLC, MAP2K2, OLIG2, CD28, BRCA2, AFF3, FANCF, ZNF331, BCORL1, SDHD, CCNE1, MYCL, CCNC, ABL2, CD74, TBX3, GRIN2A, LARP4B, MYB, KMT2A, FOXO3, CSF3R, SRSF2, JAK1, FGFR2, IKZF3, HMGA2, HOXA13, KCNJ5, CTNND2, SETD1B, ACVR1, STK11, ARHGEF12, WT1, CYLD, ARHGAP26, LPP, POLD1, SH2B3, TAL2, ETNK1, TP63, TNFAIP3, WAS, ZMYM3, FBLN2, RNF43, ABI1, PTK6, CNTNAP2, MN1, PTPN6, ZNF521, PREX2, CHEK2, SDHB, FCGR2B, FOXL2, ACVR2A, TENT5C, PTPRC, ELF4, MSH6, RSPO2, AXIN1, TLX1, IRF4, YWHAE, ACVR1B, TNFRSF17, FOXO1, CDK12, SOX21, NSD2, CDKN1B, BCL11A, ESR1, TSHR, SETDB1, NOTCH1, CBLB, ELL, MEN1, IKBKB, CDC73, SDHC, KMT2D, MDM2, NCOR1, SMARCB1, CBFB, PPP2R1A, HOXA9, REL, CASP9, ARHGEF10L, NRAS, N4BP2, IRS4, GATA2, TEC, FLI1, MYD88, KAT6B, MYC, SET, STAT3, RAD17, XPO1, PALB2, RUNX1, CAMTA1, SBDS, PLAG1, EIF3E, BTK, LRIG3, CIC, FH, BTG1, ASXL2, CDKN2C, FLCN, ROS1, ETV1, KRAS, CDX2, SGK1, FLT4, ZEB1, MYH9, MPL, DICER1, SMAD4, H3-3A, KIT, KLF4, KEAP1, PTPRK, RAD21, CIITA, CREB3L2, ATM, CUX1, CBL, TFEB, CDH11, UBR5, NTRK3, SMO, LATS2, KMT2C, RMI2, HEY1, KNSTRN, NFATC2, BCL2L12, SIX2, CALR, PTPN13, PTPRB, CCND2, BIRC3, BMPR1A, SIX1, DDX10, PML, CCNB1IP1, FAS, KLF6, PPM1D, RHOA, GRM3, RHOH, ERG, GPC3, ARHGAP5, FANCE, NUP98, LYN, POU5F1, BCL2, NT5C2, MUTYH, DNM2, CASP3, MACC1, TCL1A, NCOR2, NSD3, STAT5B, ETV4, ARID1B, KDM6A, BIRC6, JUN, SRC, PMS2, MAF, CCDC6, PDGFRA, NAB2, BAZ1A, FOXO4, RARA, FEN1, NOTCH2, NCOA2, CDH10, PRKAR1A, BRAF, A1CF, SSX4, SSX2, MTOR, ELF3, JAK3, HNRNPA2B1, TMSB4X, STAG2, ATP2B3, CTNNA1, NF2, TNC, KNL1, SMARCA4, FANCC, FBXO11, BCOR, MALT1, MYCN, LMO1, ZBTB16, CASP8, IL6ST, DEK, PAX5, MAPK1, BCL11B, LCK, TRIM27, PTPN11, DNMT3A, ELK4, FAT4, RPL22, GATA1, NBN, MITF, B2M, RBM10, SFPQ, BCL3, CCR4, KDM5A, POLG, PTEN, SOX2
